Source: Rummagene, which extracts columns of genes from supplementary tables. Genes are given as human symbols even where the study used another organism, and not in the table's order.

Genes (5): ACACA, CPT1A, GAPDH, IDH1, IDO1
Column: ADVS-12-e05844.nxml-Table_1-Metabolic_target

Paper: PMC12412471
